Source: Rummagene, which extracts columns of genes from supplementary tables. Genes are given as human symbols even where the study used another organism, and not in the table's order.

Genes (23): POU5F1, PDGFA, CCN1, NKX2-1, ANKRD1, FUT9, PDPN, SFTPC, ETV4, MMP10, SOX2, CCN2, AGER, SFTPB, CLIC2, LAMP3, MMP1, VEGFA, GAPDH, SOX9, FOXQ1, HOPX, AQP5
Column: ijbsv21p6285s1.pdf-2-Gene

Paper: PMC12594594
